Source: Rummagene, which extracts columns of genes from supplementary tables. Genes are given as human symbols even where the study used another organism, and not in the table's order.

Genes (1995): A4GNT, AANAT, AATF, ABCA6, ABCA7, ABCB4, ABCC11, ABCC5, ABCC6, ABHD1, ABHD10, ABHD11, ABHD18, ABI3BP, ABITRAM, ABL2, ABLIM3, ABRACL, ACADS, ACAN, ACAP2, ACCS, ACKR2, ACOT1, ACOT2, ACP6, ACSF3, ACSL6, ACSM1, ACTMAP, ACTR8, ADA2, ADAM15, ADAMTS13, ADAMTS14, ADAMTS17, ADAMTS18, ADAMTS2, ADAMTS5, ADARB2, ADAT2, ADCY1, ADCY6, ADHFE1, ADORA3, ADPRM, ADRA1D, ADRB1, ADSS2, AFTPH, AGA, AGAP4, AGAP6, AGAP9, AGMO, AGPAT4, AGRN, AHI1, AHSP, AIFM3, AIMP2, AJAP1, AK7, AK9, AKAIN1, AKAP11, AKAP3, AKAP7, AKR1C1, ALDH16A1, ALDH3B1, ALDH4A1, ALDH8A1, ALG6, ALKBH5, ALLC, ALPK3, AMACR, AMDHD1, AMH, AMIGO1, AMPD3, AMT, ANAPC4, ANKIB1, ANKRD18A, ANKRD26, ANKRD33B, ANKRD36B, ANKRD65, ANO2, ANO5, ANO7, ANXA11, ANXA13, ANXA4, ANXA5, AP1M1, AP2S1, AP3S2, APIP, APMAP, APOBEC3G, APOL4, AQP5, AQP7, ARFGAP3, ARHGAP15, ARHGEF10, ARHGEF11, ARHGEF19, ARHGEF39, ARHGEF5, ARHGEF7, ARID3B, ARID5B, ARL13B, ARL14EP, ARL16, ARL17A, ARL17B, ARL6IP1, ARMC1, ARNT, ARSA, ART3, ARTN, AS3MT, ASAH2B, ASB5, ASB8, ASNSD1, ASPDH, ATAD3B, ATAD3C, ATG10, ATG13, ATG14, ATG9A, ATIC, ATP13A2, ATP23, ATP5MC2, ATP5MF, ATP6V0E2, ATP6V1E2, ATP8B2, ATRAID, ATXN3, AUNIP, AURKC, AVEN, AXIN1, B3GALNT2, B3GALT4, B9D2, BAAT, BAG6, BAIAP3, BARD1, BARX2, BBX, BCAS1, BCAS4, BCKDHB, BCO2, BDKRB2, BEGAIN, BEND6, BEST1, BGLAP, BHLHA15, BHLHE41, BHMT, BIRC5, BIRC7, BKGD, BLOC1S1, BLOC1S2, BLTP3A, BOLA2, BPHL, BRWD1, BTN2A1, BTN2A2, BTN3A2, BTNL3, BTRC, BUD23, BZW2, C10orf143, C10orf67, C10orf90, C11orf21, C11orf24, C12orf60, C15orf40, C16orf54, C17orf75, C19orf18, C19orf33, C19orf44, C19orf53, C1GALT1, C1QTNF6, C1QTNF9, C1RL, C1orf159, C1orf174, C1orf210, C2orf80, C4A, C4orf33, C4orf36, C6orf62, C8orf33, C8orf48, C8orf58, C9orf50, C9orf72, CA8, CABCOCO1, CABLES2, CACNA1G, CACNG5, CACTIN, CADM2, CADM3, CALHM6, CAMLG, CAPG, CAPN9, CARD19, CARS1, CARS2, CASP3, CASP7, CAST, CATSPERZ, CBL, CBLN3, CBR3, CBR4, CBX1, CCDC154, CCDC163, CCDC167, CCDC169, CCDC17, CCDC174, CCDC181, CCDC25, CCDC32, CCDC50, CCDC57, CCDC60, CCDC66, CCDC71, CCDC82, CCKAR, CCL2, CCL20, CCL28, CCM2, CCNB1IP1, CCP110, CCPG1, CCT6B, CCZ1, CCZ1B, CD151, CD244, CD44, CD46, CD6, CD82, CDAN1, CDC26, CDC42EP4, CDCA3, CDH1, CDHR1, CDK10, CDK17, CDK3, CDK5RAP3, CDK6, CDKL2, CDON, CDS2, CEACAM19, CEACAM4, CELSR1, CENPM, CENPN, CENPP, CENPQ, CENPV, CEP192, CEP250, CEP89, CERS5, CES1, CES2, CFAP221, CFDP1, CFHR1, CFTR, CGA, CHAF1A, CHAMP1, CHCHD10, CHD7, CHKB, CHLSN, CHMP1A, CHMP7, CHPT1, CHRFAM7A, CHRM5, CHRNA4, CHRNA5, CHRNA7, CHRNE, CHURC1, CIAO3, CIB1, CIB2, CILK1, CIMIP2A, CIMIP5, CIMIP6, CKAP2, CLASP1, CLBA1, CLCA4, CLCN7, CLDN1, CLDN9, CLEC18A, CLEC1A, CLEC2D, CLEC7A, CLHC1, CLK2, CLPP, CLSTN3, CLUL1, CLXN, CMTM6, CNDP2, CNGA1, CNGB1, CNKSR1, CNOT1, CNOT2, CNPPD1, CNTNAP4, COA7, COA8, COL16A1, COL1A2, COL28A1, COL6A2, COLEC11, COLGALT2, COMMD5, COPA, COQ2, COQ9, CORO1B, CORO7, COX11, COX14, COX16, CPLANE2, CPNE1, CPNE3, CPSF1, CPSF2, CPT1B, CPVL, CR1, CRABP1, CRIPTO, CROCC, CRTAP, CRYZ, CSDC2, CSGALNACT1, CSGALNACT2, CSRP2, CSTB, CTNS, CTSH, CTSS, CTSW, CTSZ, CTTNBP2, CWC27, CWF19L1, CYB561, CYB5R3, CYBRD1, CYP2D6, CYP4A11, CYP4F11, CYP4F12, CYP4F2, CYP4F3, CYP4V2, CYP4X1, CZIB, D2HGDH, DAB1, DACT2, DBF4B, DCAF16, DCAF4, DCD, DCDC2B, DCHS1, DCST2, DCT, DCUN1D4, DDAH2, DDX11, DDX42, DDX51, DDX55, DDX59, DDX60L, DECR2, DEPTOR, DERL3, DESI1, DFFB, DGAT1, DGCR2, DGCR6, DGKB, DGKQ, DHFR, DHODH, DHRS1, DHRS11, DHRS4L2, DHX30, DIRAS3, DIS3L, DISP2, DLD, DLG5, DLST, DNA2, DNAH1, DNAH11, DNAH5, DNAJC15, DNHD1, DNLZ, DNMBP, DNMT3A, DNPEP, DOCK3, DOCK4, DOCK8, DPEP3, DPH1, DPM2, DPP10, DPP7, DPY19L2, DPYSL5, DRAM2, DRC4, DRC8, DRG2, DRICH1, DSCAM, DSCC1, DSTYK, DTNBP1, DUS1L, DUS4L, DUSP16, DYNC2I1, DYNLT5, DZANK1, E2F1, EAF2, EARS2, EBPL, ECE2, ECH1, ECHDC2, ECHDC3, ECM1, EEF1AKMT2, EEF1AKMT3, EEF1D, EFCAB11, EFCAB13, EFHB, EGLN1, EHBP1, EHBP1L1, EIF2A, EIF3C, EIF3F, EIF3K, EIF4E3, EIF4EBP3, EIF5B, ELAC2, ELK4, ELMO3, ELP3, EMC1, EMC10, EMC9, ENG, ENSA, ENTPD7, EPB41L2, EPB41L4B, EPB41L5, EPC2, EPCAM, EPG5, EPHX1, EPHX2, EPHX4, EPS8, ERAP1, ERAP2, ERMAP, ERMP1, ERO1B, ERRFI1, ERV3-1, ETFB, ETFDH, EXOC3, EXOC4, EXOC6B, EXOSC6, EYA3, EZH2, F11, FAAP20, FABP1, FAHD1, FAM107B, FAM131C, FAM149A, FAM151B, FAM153A, FAM20B, FAM219A, FAM221A, FAM228B, FAM43A, FAM47E, FAM47E-STBD1, FAM53B, FAM78B, FAM89A, FAM8A1, FANCG, FAS, FASTKD4, FBF1, FBP1, FBXL15, FBXL4, FBXL6, FBXL7, FBXO24, FBXO27, FBXO40, FBXO46, FBXO7, FCGBP, FDFT1, FGA, FGF17, FGFR4, FGG, FGGY, FGL2, FIBP, FIGNL1, FIRRM, FKBP11, FKBP14, FKRP, FLACC1, FLAD1, FLG, FLI1, FLRT2, FLT3, FLVCR1, FLVCR2, FLYWCH1, FMN1, FMO4, FMOD, FN3KRP, FOXC2, FOXD4, FOXD4L1, FOXH1, FOXL1, FOXN2, FOXRED1, FOXRED2, FPR1, FRA10AC1, FRAS1, FRRS1L, FSCN1, FSTL3, FTCD, FTCDNL1, FTSJ3, FUT9, FXYD4, FYB1, FYCO1, GAA, GABRA2, GAK, GAL3ST2, GALM, GALNT10, GALNT15, GALNT3, GAR1, GATA3, GATB, GATC, GBGT1, GBP3, GCC1, GCDH, GEMIN7, GEN1, GFM2, GFRA3, GGCX, GGH, GGNBP2, GHSR, GIN1, GINM1, GIPC2, GLDC, GLIPR1L2, GLO1, GLS, GLUD1, GLYCTK, GMCL1, GMNC, GNA15, GNAQ, GNB1L, GNB3, GNE, GNG10, GNG7, GNGT2, GNLY, GNMT, GNPDA2, GOLGA6L4, GOLGA7, GOLGA7B, GOLGA8M, GOLGA8N, GOLIM4, GOPC, GORASP2, GOSR1, GPAM, GPC2, GPC5, GPIHBP1, GPNMB, GPR108, GPR12, GPR135, GPR180, GREM1, GRIN2A, GSDMD, GSDME, GSG1L, GSN, GSTM1, GSTM3, GSTM5, GSTO2, GSTP1, GSTT1, GSTT2, GSTT2B, GSTZ1, GTF2H1, GTF2H2, GTF2IRD2, GTPBP10, GTSF1, GUF1, H2AC20, H2AJ, H3-3A, H3-3B, H3C6, H6PD, HAAO, HABP2, HABP4, HACD1, HAPLN3, HAUS2, HAUS4, HBS1L, HCRTR2, HDAC10, HDAC7, HDC, HDLBP, HEATR3, HEATR6, HELLS, HERPUD2, HES6, HFE, HFM1, HHATL, HHIPL1, HIBADH, HIBCH, HLA-C, HLA-DOB, HLA-DQA2, HLA-DQB1, HLA-DQB2, HLA-DRB1, HLA-DRB5, HNRNPA1L2, HNRNPAB, HNRNPUL1, HOGA1, HOMER1, HOXB2, HPF1, HPR, HS1BP3, HS2ST1, HS3ST1, HSD17B12, HSD17B13, HSD17B7, HSPB2, HSPBAP1, HTATIP2, HTR5A, HYAL3, HYCC2, ICAM3, IDH3A, IFFO1, IFIT5, IFNLR1, IFRD1, IFT122, IFT27, IFT38, IFT52, IGFN1, IGHMBP2, IGIP, IGSF5, IHO1, IL10RB, IL11RA, IL15, IL16, IL18R1, IL21R, IL32, IL33R, ILRUN, INO80B, INO80E, INPP1, INPP5B, INPP5E, INTS1, INTS13, INTS2, INVS, IPO8, IQCB1, IQCJ-SCHIP1, IQGAP1, IRAG1, ITGB3BP, ITGB8, ITIH4, ITLN1, ITPA, ITPKC, IVD, JAKMIP3, JARID2, JPH1, JSRP1, KANSL1, KBTBD2, KCNAB2, KCNG4, KCNH2, KCNIP3, KCNJ11, KCNJ16, KCNMB1, KCNN3, KCNN4, KCNS3, KCTD15, KCTD21, KCTD7, KDM8, KHDC1, KHDC1L, KHDRBS3, KHNYN, KIAA0232, KIAA0753, KIAA1217, KIF16B, KIF17, KIF1B, KIF25, KIFAP3, KLB, KLHL1, KLHL38, KLHL9, KLKB1, KLLN, KLRC1, KLRC2, KLRC3, KLRC4, KNOP1, KNSTRN, KPNB1, KRI1, KRT81, KRTAP5-10, KYAT3, L3HYPDH, LACC1, LACTB, LAMA2, LAMB2, LARP6, LARS1, LARS2, LASP1NB, LAYN, LCA5L, LCLAT1, LCN12, LCN15, LCNL1, LCORL, LDAH, LDHAL6A, LDHC, LDLRAP1, LEFTY1, LETMD1, LGI1, LHPP, LIAT1, LIG3, LILRA4, LIPT1, LKAAEAR1, LMBR1, LMBRD1, LMOD1, LNP1, LONP1, LOXL1, LPGAT1, LPIN1, LRGUK, LRMDA, LRPPRC, LRRC1, LRRC27, LRRC37A, LRRC37A2, LRRC56, LRRC61, LRRC69, LRRC8A, LRRCC1, LRRFIP2, LRRIQ3, LRRN1, LSG1, LSMEM1, LTAP1, LTB4R, LTBR, LTO1, LURAP1L, LXN, LY6G5B, LY6G5C, LY75, LYNX1, LYPD5, LYPD6, LYRM2, LYRM4, LYRM9, LYSMD4, MADCAM1, MAEL, MALRD1, MAN2C1, MAP1B, MAP1LC3A, MAP3K7CL, MAPDA, MAPK1, MAPK12, MAPK3, MARCHF11, MARCHF2, MASTL, MAT2B, MATN1, MATN2, MBD5, MBTD1, MC1R, MCF2L, MCFD2, MCOLN2, MCRIP1, MCUB, MCUR1, MDH1B, MED24, MED30, MEGF10, MEPCE, MESD, MESP1, MET, METTL18, METTL24, METTL27, METTL6, MFGE8, MFHAS1, MFN1, MFN2, MFSD11, MFSD12, MGMT, MGRN1, MGST3, MIB1, MICA, MICALL1, MICB, MIEF2, MIS12, MIXL1, MKRN2, MLST8, MMACHC, MMD, MMD2, MMRN1, MORN4, MOXD1, MPDU1, MPHOSPH8, MPI, MPO, MPP2, MPPE1, MPST, MRC1, MRE11, MRI1, MRM1, MRM2, MRNIP, MRPL18, MRPL19, MRPL21, MRPL23, MRPL34, MRPL36, MRPL37, MRPS22, MRPS9, MRS2, MS4A14, MSH4, MSR1, MST1, MTARC1, MTBP, MTERF4, MTG1, MTHFD2, MTHFSD, MTIF2, MTMR3, MTRF1L, MTRR, MTUS1, MTUS2, MTX2, MUC20, MUL1, MXD3, MXRA7, MYBPC3, MYCT1, MYH15, MYL9, MYLK4, MYO15A, MYO15B, MYO18A, MYRFL, MYSM1, NAA15, NAALAD2, NAALADL1, NAP1L1, NAPRT, NAXE, NBPF1, NBPF12, NBPF3, NCKIPSD, NCOA7, NCOR1, NDE1, NDST4, NDUFA3, NDUFA6, NDUFAF8, NDUFB3, NDUFC2, NDUFS1, NDUFS2, NDUFV2, NECTIN2, NEDD1, NEGR1, NEIL2, NEK5, NELFCD, NETO1, NFAM1, NFAT5, NFATC3, NFKBIE, NFU1, NFYB, NGEF, NGLY1, NHLRC1, NISCH, NKAIN1, NKAIN4, NLRP2, NLRP4, NME1, NME1-NME2, NME4, NMRAL1, NMRK1, NMT1, NOC3L, NOL10, NOMO3, NOS1, NOS2, NOTUM, NOX4, NOXA1, NPEPL1, NPEPPS, NPHP3, NPHP4, NPIPA1, NPIPA5, NPIPB7, NPLOC4, NPRL3, NPY2R, NQO2, NR1D1, NRDE2, NSA2, NSUN2, NSUN6, NSUN7, NT5C3B, NTPCR, NUBPL, NUDCD2, NUDT13, NUDT14, NUDT2, NUDT7, NUDT8, NUP107, NUP153, NUP42, NUP43, NUP54, NUP85, NUPR2, NUSAP1, NUTM2A, NUTM2B, NUTM2E, NWD1, OAF, OAT, OCEL1, OCIAD2, ODAD1, OGFOD3, OLA1, OMA1, OPA1, OPN4, OR2L13, OR2L2, OSBPL10, OSCP1, OSGEP, OTOF, OTUB2, OTUD3, OTUD7A, OXA1L, OXGR1, OXNAD1, P4HTM, PAAF1, PABPC1L, PACC1, PACRGL, PACS1, PAFAH1B1, PAK4, PAN2, PARP12, PATJ, PAX8, PAXX, PBLD, PBRM1, PCDHA10, PCDHA11, PCDHA13, PCDHA4, PCDHA7, PCDHB8, PCDHGB6, PCED1B, PCGF3, PCM1, PCNX1, PCYOX1, PCYOX1L, PCYT1A, PDCD5, PDE1A, PDE1C, PDE6C, PDHX, PDLIM2, PDZD7, PDZD8, PEA15, PEAK1, PEBP4, PEPD, PEX10, PEX5, PEX6, PEX7, PFKL, PGAM1, PGBDF, PGGHG, PGGT1B, PGM2, PHACTR4, PHB2, PHGDH, PHLDB3, PI16, PICK1, PIGN, PIGQ, PIGZ, PILRA, PILRB, PINLYP, PISD, PITRM1, PKD1L1, PLA1A, PLA2G2A, PLA2G4B, PLA2G4C, PLA2G6, PLAAT1, PLAAT2, PLAC9, PLCG2, PLCL2, PLEKHD1, PLGRKT, PLK5, PM20D1, PMF1, PMS2, PNKP, PNLDC1, PNMA8A, PNP, PNPLA7, PNRC2, PODXL, POGLUT1, POGLUT3, POLDIP2, POLI, POLK, POLR1B, POLR1H, POLR2E, POLR2J, POLR2J2, POLR3H, POMGNT2, POMZP3, PPA2, PPFIA1, PPIE, PPIL3, PPM1G, PPM1M, PPP1R18, PPP1R2, PPP1R3G, PPP2R1A, PPP2R1B, PPP2R5E, PPP6R1, PPWD1, PRAM1, PRCD, PRDM11, PREX1, PRH2, PRICKLE4, PRKCZ, PRKD3, PRMT1, PRMT6, PRMT7, PRMT8, PROCA1, PRODH, PROM2, PRPF6, PRPH2, PRPSAP1, PRPSAP2, PRSS23, PRSS3, PRSS36, PRSS56, PRX, PSCA, PSEN2, PSMA2, PSMB2, PSMC3, PSMD13, PSMG4, PSPH, PSRC1, PTGIR, PTGR1, PTGR2, PTP4A1, PTPA, PTPN1, PTPN13, PTPN20, PTPN5, PTPN9, PTPRC, PTPRCAP, PUM1, PURA, PVRIG, PWP2, PYROXD2, QDPR, QNG1, QPRT, QRFPR, QRSL1, QTGAL, RAB11FIP5, RAB18, RAB27A, RAB29, RAB3IL1, RAB43, RAB5A, RAB6C, RAD51C, RAD52, RAD54L2, RAET1E, RAET1G, RALGAPA1, RANBP3, RAPGEF3, RARA, RARRES1, RASA3, RBAK, RBBP5, RBL2, RBM23, RBM44, RBM47, RBM48, RBM6, RBMXL2, RCBTB1, RCC1L, RCVRN, RDH10, RDH5, REC8, REEP1, REEP2, RELA, REP15, RESP18, RET, RETSAT, RFC4, RFK, RFLNB, RFT1, RFWD3, RGCC, RGPD8, RGR, RGS11, RHCE, RHD, RHOD, RHOH, RMDN1, RMI2, RNASE3, RNASEH2B, RNASEH2C, RNF125, RNF14, RNF141, RNF148, RNF157, RNF216, RNF24, RNF38, RNF39, ROPN1B, RP9, RPA1, RPA2, RPAP1, RPL10A, RPL12, RPL26L1, RPL28, RPL36AL, RPL9, RPRD2, RPS23, RPS26, RPS28, RPS9, RRAS, RRM1, RRM2B, RRP15, RRP7A, RSAD1, RSF1, RSU1, RTL10, RUFY2, RUNX2, RUVBL1, RWDD2B, RWDD3, S100A13, S100A7, S1PR2, S1PR3, SAAL1, SAC3D1, SACK1H, SACM1L, SAE1, SAMD13, SAR1B, SARDH, SCAND3, SCD5, SCFD1, SCGB3A1, SCLY, SCN2A, SCRG1, SCT, SCYL3, SEC23B, SEC23IP, SEC31B, SEC63, SECISBP2L, SELENBP1, SELL, SEMA5B, SENP7, SEPTIN10, SEPTIN11, SEPTIN12, SERF1A, SERF1B, SERPINC1, SERPINI1, SETD9, SF3B2, SF3B5, SFI1, SFRP1, SFTPD, SFXN3, SFXN4, SGCA, SGCB, SGCG, SH2D3A, SH2D6, SH2D7, SH3BGR, SH3PXD2B, SHC2, SHISA6, SHLD2, SHPK, SIGIRR, SIGLEC11, SIGLEC14, SIL1, SIRAL2, SIRPB1, SIRT1, SKA2, SKA3, SKIC2, SLAMF8, SLC12A5, SLC15A2, SLC15A3, SLC16A10, SLC16A4, SLC17A5, SLC1A6, SLC1A7, SLC20A1, SLC22A7, SLC25A26, SLC25A27, SLC25A3, SLC25A34, SLC25A39, SLC25A41, SLC25A42, SLC25A51, SLC26A1, SLC26A6, SLC26A8, SLC27A1, SLC27A5, SLC27A6, SLC2A13, SLC35E2B, SLC35F3, SLC38A9, SLC44A3, SLC45A2, SLC46A3, SLC4A11, SLC4A8, SLC51A, SLC5A11, SLC66A1, SLC68A1, SLC7A10, SLC7A9, SLC9A3, SLC9A8, SLC9C2, SLCO2B1, SLFN12L, SLFN5, SMC2, SMDT1, SMIM19, SMIM22, SMIM8, SMOC1, SMOC2, SMTNL1, SMYD4, SNORC, SNRNP27, SNRPA, SNRPC, SNRPD1, SNTA1, SNW1, SNX15, SNX16, SNX19, SNX24, SNX31, SNX32, SOHLH2, SORCS2, SORD, SORL1, SOX8, SPAG17, SPAG7, SPATA20, SPATA33, SPATA45, SPATA7, SPATC1L, SPDEF, SPG21, SPINK2, SPINK8, SPINK9, SPMIP2, SPPL2A, SPRED2, SPSB2, SPTBN1, SPTBN5, SRA1, SRD5A3, SREBF2, SRP14, SRP19, SRR, ST3GAL4, ST6GALNAC2, ST7L, STAG3, STAP1, STAP2, STARD10, STARD5, STARD6, STIM2, STK31, STK40, STMN4, STMP1, STN1, STON1, STON2, STX19, STXBP5, STXBP6, STYXL1, SUCNR1, SUCO, SULT1A1, SULT1A2, SULT1A4, SULT1C2, SUMF1, SUMO2, SUOX, SURF1, SUSD1, SUSD2, SVBP, SYCE1L, SYCP2L, SYMPK, SYNE2, SYNGR2, SYNM, SYT17, SYT9, TACR2, TACR3, TAF1C, TAF4, TAF5L, TAMM41, TAPBPL, TAS2R14, TAS2R4, TASP1, TBC1D2, TBC1D26, TBC1D31, TBC1D5, TBC1D7, TBC1D9B, TC2N, TCEA3, TCF12, TCF19, TCF7, TCFL5, TCP11L1, TCTN2, TDRD6, TECTB, TEFM, TEKT3, TELO2, TEN1, TENT4B, TEX10, TEX14, TEX261, TEX9, TFAP2A, TFPT, TFR2, TGFBR1, TGM1, TH, THAP4, THAP5, THBS2, THG1L, THNSL2, THOC3, THOC7, THRB, TIGD4, TIMM10, TIMM13, TIMM44, TIPIN, TIPRL, TLCD3A, TLCD3B, TLDC2, TLE4, TLE5, TLK2, TLR10, TM2D3, TM7SF3, TMA7, TMC1, TMEM106C, TMEM132D, TMEM139, TMEM171, TMEM179, TMEM216, TMEM220, TMEM223, TMEM225B, TMEM229A, TMEM230, TMEM244, TMEM245, TMEM255B, TMEM26, TMEM268, TMEM38B, TMEM41B, TMEM44, TMEM50B, TMEM53, TMEM80, TMEM81, TMEM8B, TMEM98, TMPRSS5, TMX2, TNFRSF10C, TNFRSF13C, TNIK, TNNI3, TNNI3K, TNS2, TOGARAM2, TOM1L2, TOMM22, TOMM7, TONSL, TOP3A, TPD52L2, TPGS2, TPM2, TPMT, TRAF1, TRAP1, TRAPPC12, TRAPPC4, TRAPPC9, TRIB3, TRIM23, TRIM26, TRIM35, TRIM4, TRIM6, TRIM65, TRIM66, TRIM72, TRIM73, TRMO, TRMT44, TRMT61B, TRNT1, TRPC6, TRPM1, TRPV2, TSFM, TSG101, TSLP, TSNARE1, TSNAX, TSPAN11, TSPAN15, TSTD1, TTC12, TTC19, TTC23, TTC32, TTC38, TTC4, TTL, TTLL10, TTLL6, TTLL7, TUBA1A, TUBA1C, TUBG2, TUFM, TULP1, TULP3, TUT4, TVP23B, TWF2, TXLNB, TXN2, TXNDC15, TXNRD2, TYMP, TYW1, TYW3, U2AF1, U2AF1L4, UBA52, UBAC1, UBE2F, UBE2L3, UBE2U, UBE3C, UBN1, UBP1, UBTD2, UBXN6, UCHL1, UCHL3, UCK2, UCN, UCP2, UCP3, UFSP2, ULK4, UNC13C, UNC13D, UPK1A, UPK3B, UPK3BL1, UQCC1, UROS, USH1C, USP18, USP2, USP36, USP49, UTP18, UTP4, UVSSA, VAMP2, VAPB, VARS2, VAV3, VILL, VIRMA, VPREB3, VPS28, VPS35L, VPS45, VPS53, VSX1, WARS1, WARS2, WBP2NL, WDR11, WDR18, WDR3, WDR41, WDR5B, WDR6, WDR73, WDR88, WDR90, WDR93, WDR97, WDSUB1, WFDC3, WFIKKN1, WIPF1, WNT3, WNT5A, WNT8B, WWOX, XKR9, XPNPEP3, XPO4, XRCC1, XRCC2, XRCC5, XRRA1, XTBD1, YBEY, YEATS2, YJU2, YKT6, ZAP70, ZBED11, ZBED6, ZBTB26, ZBTB32, ZBTB41, ZBTB45, ZC2HC1A, ZCCHC9, ZCWPW1, ZDHHC11, ZDHHC14, ZDHHC6, ZFP14, ZFP69, ZKSCAN3, ZKSCAN5, ZMAT2, ZNF100, ZNF107, ZNF124, ZNF138, ZNF143, ZNF160, ZNF17, ZNF177, ZNF18, ZNF215, ZNF23, ZNF232, ZNF233, ZNF25, ZNF254, ZNF256, ZNF257, ZNF266, ZNF273, ZNF277, ZNF292, ZNF304, ZNF320, ZNF331, ZNF334, ZNF34, ZNF35, ZNF385C, ZNF391, ZNF404, ZNF415, ZNF417, ZNF419, ZNF425, ZNF446, ZNF496, ZNF500, ZNF502, ZNF506, ZNF514, ZNF517, ZNF519, ZNF528, ZNF529, ZNF534, ZNF549, ZNF555, ZNF559, ZNF561, ZNF568, ZNF577, ZNF589, ZNF598, ZNF607, ZNF608, ZNF615, ZNF623, ZNF649, ZNF660, ZNF675, ZNF680, ZNF681, ZNF682, ZNF709, ZNF717, ZNF718, ZNF749, ZNF763, ZNF786, ZNF792, ZNF83, ZNF841, ZNF85, ZNF879, ZNF880, ZNF93, ZNG1A, ZNG1E, ZP3, ZSCAN12, ZSCAN23, ZSCAN31, ZSCAN32, ZUP1, ZXDC
Column: 41386_2021_1023_MOESM7_ESM.xlsx-Table_S7h-Table_S7h_S-PrediXcan_results_Hippocampus
Caption: found that 194 genes were significant in one or more brain tissue annotations (Table **S7a**)  STable7

Paper: PMC8357785 (part 4 of 7)
